Gene lists read by software from the paper's tables and supplementary files (Rummagene). Names were converted to human gene symbols, whatever the organism studied; row order is not kept.

Genes (56): AQP3 BCL6 BMP6 BOC CADM3 CDC25B CHI3L1 CRYAB CYP1B1 EGLN3 FOXK1 FOXN3 FZD4 HES2 HES4 HMGB3 IL32 IL6 INSR JAG1 MYCL NEBL NOTCH1 NOTCH3 PDZD2 PLEKHG4B PLK2 PLSCR1 RCOR1 RDH10 REG1A REG1B SCD5 SERPINB1 SERPINB3 SERPINB4 SERPINI1 SLC4A5 SMAD3 SNAI2 SOCS3 TAGLN TAGLN2 TBX2 TEAD2 TENT5B TNS1 TNS2 TNS3 TSPAN18 TSPAN8 TSPAN9 TTPAL VGLL3 WNT3 ZNF703
Column: emboj2012326s5.xls-Human_Genes_up_in_MCF-10A-Table_S8A_Human_homologues_of_Drosophila_genes_that_were_upregulated_in_MCF-10A_cells
Caption: Supplementary Table S8

Paper: PMC3545308
